Paper: PMC13793604
Source: Rummagene, which extracts columns of genes from supplementary tables. Genes are given as human symbols even where the study used another organism, and not in the table's order.

Column: 43856_2026_1845_MOESM16_ESM.xlsx-Sheet1-target_ensembl
Genes (493): MTMR12, PNN, TMBIM1, SATB2, SLC30A7, TSPAN4, TGFB2, SLC17A5, EPHA5, PODXL, PKM, RABL2B, STOM, KANK1, TSPAN15, ARCN1, AP3M2, PPP2R2A, BMPR2, CEP63, ANKIB1, ADORA2B, HACE1, CLOCK, MAX, ADAR, ZFP36, CDK4, FADD, E2F5, SOCS3, HCN2, G6PD, LDAH, CEBPG, HADHB, CLIC4, KIF2A, IRS1, RAD51C, CAND1, CCDC25, BCL2L11, AHR, RFFL, ATP1A2, RDH10, FNDC3B, LMNB1, FBLN2, KRAS, ZBED3, PTBP2, SERPINB6, RUNX1, G6PC3, SLC15A4, CHODL, CD164, EGFR, PERP, CFL2, DHX15, MTNAP1, PHB1, CDCA7L, MSH2, MYB, MCL1, ELOVL1, LATS2, TRIP11, CNOT6, PIK3R2, UGP2, SMAD5, ZFP36L2, RNPEPL1, VPS37C, ARHGEF1, BAP1, CCN2, MAN1A1, DDX5, RAB21, GOLPH3L, WIPF1, ANKRD27, FZD3, CDH1, TUBB6, ARF4, CREBL2, ELF4, MTOR, PLEKHB2, ID1, UBAP2, LDLR, FGFR3, TRIM2, SPARC, HTATIP2, RHOG, CDCA7, PAPSS2, MYO10, ENTPD4, MAPK14, DICER1, PLOD3, NOTCH1, DLL1, RELN, GCFC2, HSF2, E2F1, VIM, CLCN3, SPDL1, RHOA, CCND1, NELFCD, KLF4, MYH9, EGLN3, GSN, JAKMIP1, SERBP1, ANKRD29, PTPN12, IFRD2, HSPA1A, HMGA2, TJP2, TRIB1, PREX1, TMEM109, OAT, TNS4, PMS1, TOM1L1, FGFR1, PDCD6IP, SMO, MNT, CD44, CTDSP1, PGF, POGK, UST, ARPC1B, FOXO1, PXYLP1, ZEB2, SLC22A5, RAB11FIP1, TRAPPC3, CDKN1A, NUMBL, HADH, LZTFL1, ANAPC16, KRT7, BLOC1S6, GAS2L1, PTBP1, DNMT3A, EYA4, ECI2, ZEB1, MAPK7, PPP3CA, SEC11A, NCOA3, VMP1, INPP5F, CBFB, CELSR2, MMP16, PIM1, HTR1B, SDC4, CLDND1, IKBKE, RAB11FIP2, CCNG1, FAM177A1, TDG, XPNPEP3, INPPL1, UHMK1, ITGA5, NID1, CEBPA, ERBIN, FSCN1, TP63, HSDL2, MAPK9, TIA1, PRKCE, TMEM248, PIK3R1, CTNND1, PHF19, ATP6V0E1, MAD2L2, TAGLN2, WNT1, AK2, USP48, PAK1, THBS1, DNAJC1, HSPD1, PTPRD, MED1, ARAF, FOXP1, TARBP1, SOCS1, RYK, PDLIM7, GNAI3, TAC1, SERPINB5, PLP2, RAD21, TRIM29, TBX19, CAPRIN2, MPRIP, ARHGAP29, CPNE3, CDK14, RBM47, GYS1, VCAM1, ERH, POLR3G, SLC50A1, XPO6, BCL2L2, TPM4, SLC35B3, RHOT1, SERP1, RIDA, B4GALT1, ERBB3, CYP1B1, TWF1, ACTR1A, LIN28A, TXNIP, DHCR24, CNN3, MAP3K12, SNAI2, IRS2, RELA, MPHOSPH9, SHTN1, DBI, RTKN, BAK1, CD276, SLC44A1, ANK2, RNASEL, LDLRAP1, HOXD10, LRRC1, RARG, MAP2K1, JUN, FA2H, CLINT1, QSER1, TMEM263, CDC42, SP4, KLHL20, CD59, GTPBP8, SH2D4A, SMCO4, NFKB1, H3C11, TPI1, NFIC, NCAM1, GJA1, F11R, GCA, ELK3, TOM1, SP3, BACE1, ARHGEF18, EFNA3, KMT2A, EZH2, PHKB, LITAF, AP1M2, RAF1, MMD, TNFRSF21, STX10, AHRR, SGPL1, TLN1, REST, RECK, MTMR6, DNM2, GNPDA2, TSKU, TPD52L2, DUSP2, CDK2, RAB9B, PPP1R13L, IQGAP1, SUCLG2, RHOBTB1, SENP8, PRDM1, RASSF5, GOLGA5, TSG101, WDR37, HPS4, BLCAP, MYC, APEX2, NAA15, ANXA11, SYPL1, SIRT1, SPRING1, DVL2, TPPP3, TEAD1, TDP1, H3-3B, AXL, DFFB, C1orf56, AACS, ABL1, RBMS1, HDHD2, MXD4, AXIN2, HCN4, ARF3, HMGA1, SRSF9, ZNF559, CHST11, JAK1, CAV1, CTDSP2, HSP90B1, RNF138, AGO1, ACTR8, CPAP, PGRMC2, FOXJ3, PGM1, ECHDC1, FAM81A, GINM1, OSBPL7, FBXO28, ERRFI1, ABHD5, CHSY1, NETO2, GNAI2, HDAC4, MUC1, PPP1CA, G3BP1, GAB1, EPB41L4B, JAG1, SYNGR2, ASXL2, ATP6V1B2, OAF, NIBAN2, POM121, IFT52, MAPK11, TIMP3, LRRC58, KATNA1, PPP2CA, FBXW7, SLC7A1, NME4, GMCL1, NEK6, TSC22D4, DCTD, HERC6, POLR2K, VPS45, SRXN1, SLC25A30, PTTG1IP, RAB6B, ACAA2, ARFIP1, PDCD4, LARP4, ISY1, DNMT3B, NOTCH2, DEPDC1, TLCD3A, ROCK2, GCH1, USP49, BTG3, CDK6, PARP16, PRKRA, USP46, ALDOA, CHST14, ITPRID2, OSBPL8, NFATC2IP, VEGFA, WNT3A, STX2, CCND3, HEBP2, ALDH9A1, CAP1, DMTF1, ADAM17, MET, UGDH, SP1, NFATC1, PARP8, MAN2A1, RBL1, PRIM1, UBE2I, E2F3, ESR1, ERBB2, SWAP70, ELMO2, NTRK3, PWWP2A, ARRDC1, ADCY6, KCNJ2, BDNF, RABGAP1L, ENDOD1, PGM2, BCL2, SHLD2, ZNF264, MYCN, CCSAP, SLC7A11, VAMP3, CCNE1, BMI1, CDC14B, EGR2, CADM1, FCHO2, LIN7C, LAMC1, GALNT10, EML4, MAPK1IP1L, CAPRIN1, LASP1, NEK9, TP53INP1

Column: 43856_2026_1845_MOESM16_ESM.xlsx-Sheet1-target_symbol
Genes (494): ARRDC1, SLC15A4, DFFB, BAP1, TDG, ABHD5, ADCY6, FADD, NCOA3, CDKN1A, RASSF5, NOTCH1, PGRMC2, KRT7, RTKN, ITGA5, FCHO2, PPP1CA, SOCS1, GNAI3, LZTFL1, PNN, ARPC1B, SRXN1, SMO, RHOA, HDHD2, ANKRD27, RAB21, CAPRIN2, MAN2A1, G3BP1, SATB2, CCND3, PTPRD, TNFRSF21, UGP2, RNASEL, CELSR2, EZH2, G6PD, HSP90B1, E2F1, HSPD1, SYNGR2, TSPAN15, UST, CHST14, FBXO28, XPO6, MUC1, ZNF264, BLCAP, EGLN3, GOLGA5, ANK2, SIRT1, SLC7A11, IFRD2, IRS2, ITPRID2, BLOC1S6, ARHGEF18, HCN2, ID1, USP46, ELMO2, SLC17A5, RAD51C, PXYLP1, CAPRIN1, CHSY1, PREX1, THBS1, FOXJ3, VIM, CLCN3, TLN1, KMT2A, VMP1, NFKB1, ATP6V1B2, LDAH, RNPEPL1, AP1M2, ALDOA, HPS4, CDH1, ADAR, TAC1, NEK9, FZD3, H3-3B, VEGFA, HADH, GCFC2, PTTG1IP, TOM1L1, JAK1, WNT1, PGM2, JAG1, NOTCH2, F11R, NFIC, EPB41L4B, SENP8, SERBP1, FBXW7, TP53INP1, ECI2, DNMT3A, SP4, MYO10, CD44, UGDH, ANKIB1, RELA, LIN7C, PRDM1, GINM1, BACE1, ABL1, DHX15, HOXD10, SRSF9, FA2H, SDC4, ACAA2, ESR1, AXL, PHB1, ADORA2B, CEBPA, LDLRAP1, TRIB1, RELN, PIM1, QSER1, MYH9, CDK14, RABGAP1L, NTRK3, CAV1, ISY1, CTNND1, ATP1A2, PAPSS2, ARCN1, TRAPPC3, ERBB2, KLHL20, MMP16, NFATC2IP, VCAM1, AGO1, HSPA1A, RHOBTB1, GMCL1, DDX5, KLF4, MNT, UHMK1, SGPL1, SLC44A1, PAK1, MXD4, TMEM263, EPHA5, RIDA, PTPN12, MTNAP1, PHF19, TSKU, TXNIP, ACTR1A, STX10, FOXP1, CCSAP, PWWP2A, MTMR6, B4GALT1, LITAF, EGFR, MED1, TPPP3, PARP8, MSH2, DCTD, TGFB2, CEP63, SPARC, FAM177A1, ROCK2, RAB11FIP1, STOM, MCL1, CDC14B, XPNPEP3, ECHDC1, DNMT3B, REST, KRAS, MAPK14, ARFIP1, RHOG, CLINT1, INPP5F, CFL2, GTPBP8, CDCA7, FGFR1, MTMR12, AXIN2, ANKRD29, SLC25A30, PRKRA, PPP2CA, HERC6, ERBB3, ARHGAP29, HSDL2, UBE2I, PIK3R2, GJA1, EML4, CNOT6, CDCA7L, PARP16, STX2, ZEB1, SMAD5, PPP2R2A, MAX, GCH1, SLC35B3, EFNA3, TPI1, HMGA2, DMTF1, PTBP1, RAB11FIP2, PLOD3, SERPINB5, PDCD4, CD276, MAPK7, TIA1, KATNA1, RAF1, TRIP11, DUSP2, BCL2L2, RECK, HACE1, TBX19, BAK1, TMEM248, PLP2, LRRC58, TAGLN2, PKM, PODXL, AACS, CTDSP1, JAKMIP1, PHKB, GNAI2, PERP, NAA15, CCN2, CDC42, LIN28A, BTG3, SHLD2, RBL1, CAND1, CCNG1, CD164, ZBED3, CNN3, KCNJ2, CPAP, HTR1B, CHST11, ANXA11, LRRC1, ANAPC16, NME4, IFT52, ASPRV1, LASP1, SYPL1, CLIC4, MMD, TUBB6, NETO2, GCA, AK2, BMI1, ADAM17, AP3M2, RNF138, CLOCK, MAP2K1, ASXL2, CPNE3, VPS45, G6PC3, ERBIN, TMEM109, NELFCD, TEAD1, OSBPL8, JUN, TPD52L2, CCNE1, NIBAN2, FNDC3B, GAB1, RDH10, ZEB2, EGR2, MYC, SPRING1, RAB9B, NEK6, CCND1, HCN4, ARF4, SP3, BMPR2, MAPK1IP1L, TNS4, PDLIM7, CDK4, KANK1, TP63, CHODL, RBMS1, LMNB1, UBAP2, NID1, ELF4, ARAF, TIMP3, GYS1, GALNT10, ATP6V0E1, MAPK11, MAN1A1, SLC30A7, LDLR, TWF1, SERPINB6, INPPL1, MTOR, FSCN1, CD59, CCDC25, APEX2, FBLN2, USP49, ARHGEF1, PGF, FAM81A, CDK2, POLR2K, TSPAN4, IRS1, DLL1, WIPF1, RYK, HSF2, POGK, CTDSP2, DBI, PDCD6IP, LARP4, SH2D4A, NFATC1, HADHB, TSC22D4, BCL2L11, WDR37, WNT3A, E2F3, POM121, ARF3, AHRR, RAD21, TLCD3A, TPM4, LAMC1, CEBPG, KIF2A, VAMP3, RFFL, RABL2B, PTBP2, LATS2, RBM47, H3C11, RARG, MYB, MAD2L2, PGM1, ZNF559, RHOT1, PLEKHB2, SEC11A, SNAI2, CADM1, MPHOSPH9, HEBP2, HTATIP2, PPP1R13L, ELOVL1, MPRIP, RAB6B, SMCO4, CBFB, CLDND1, MYCN, TSG101, MET, ELK3, SPDL1, OAF, CREBL2, IKBKE, DNAJC1, DHCR24, E2F5, SP1, SLC7A1, ERRFI1, TARBP1, NUMBL, ZFP36L2, DNM2, MAP3K12, IQGAP1, EYA4, ALDH9A1, FOXO1, TRIM2, BDNF, OAT, OSBPL7, SLC50A1, ENTPD4, GOLPH3L, ENDOD1, SWAP70, TRIM29, TJP2, HMGA1, PRIM1, BCL2, ERH, C1orf56, SERP1, DICER1, VPS37C, SOCS3, TOM1, SHTN1, TMBIM1, USP48, CAP1, PMS1, GAS2L1, PIK3R1, CDK6, AHR, DVL2, CYP1B1, POLR3G, GSN, DEPDC1, SUCLG2, PRKCE, MAPK9, RUNX1, ZFP36, PPP3CA, SLC22A5, NCAM1, HDAC4, TDP1, FGFR3, ACTR8, GNPDA2
